Paper: PMC5402866
Gene lists read by software from the paper's tables and supplementary files (Rummagene). Names were converted to human gene symbols, whatever the organism studied; row order is not kept.

Column: tr-33-079.nxml--Chemical_P450
Caption: 0.10~0.45 μM for CYP1A1, 0.20~ 1.3 μM for CYP1A2, and 0.13~0.27 μM for CYP1B1 (**Table 4**)  Inhibition of CYP1A1-, 1A2, and 1B1-dependent EROD activities and CYP2A6- and 2A13-dependent coumarin 7-hydroxylation activities by organoselenium compoundsIC50 (μM) for inhibition of EROD activityCYP1A1CYP1A2CYP1B1(Chemical) (P450)IC50 (μM) for inhibition of coumarin 7-hydroxylation activityCYP2A6CYP2A13
Genes (5): CYP1A2 CYP1B1 CYP1A1 CYP2A6 CYP2A13
